Paper: PMC9120096
Gene lists read by software from the paper's tables and supplementary files (Rummagene). Names were converted to human gene symbols, whatever the organism studied; row order is not kept.

Column: 415_2021_10887_MOESM2_ESM.xlsx-Increased_in_carrier_fibroblast-Gene_Symbol
Caption: Supplementary file2 (XLSX 158 KB)
Genes (33): GNMT MICAL1 XRCC5 MRPS14 PSMB2 PSMD4 PEAK1 ASL NES CCN1 MYO18A EIF2A PRSS23 LOXL2 PJA2 SFXN3 COMT LTBP2 PYCR1 COL8A1 TWF1 CLDN11 HEATR1 RPL22L1 TMEM47 SNX9 PSMD14 RANGAP1 OSBPL3 AKR7A2 THRAP3 NID2 EPSTI1

Column: 415_2021_10887_MOESM2_ESM.xlsx-Decreased_in_carrier_fibroblast-Gene_Symbol
Caption: Supplementary file2 (XLSX 158 KB)
Genes (48): PLIN3 NEDD8 RPS4Y2 FKBP1A S100A11 KLC1 CASP14 CAPNS1 RCN2 APOC3 TAX1BP3 NBEA ACTBL2 TPM2 PDLIM1 NQO1 HMGA1 PRPF19 SH3BGRL3 SUB1 FKBP10 NUP153 SCRN1 ADAMTS5 DYNC1I2 CLPX SLC7A5 S100A9 PTGES3 S100A16 TBCA DCD TFAM FAT1 S100A8 ANTXR1 HSPB7 PAWR RPL29 GPX8 NONO KRAS GREM1 CTHRC1 TXNDC5 MYL9 RRP1 TMSB4X

Column: 415_2021_10887_MOESM2_ESM.xlsx-Not_making_the_cutoff-Gene_Symbol
Caption: Supplementary file2 (XLSX 158 KB)
Genes (678): TMED9 VPS35 EEF1A1 CPS1 VPS29 FLNC TECR PEA15 RPL6 JAK1 THBS1 PRDX5 IDH2 ZMAT3 PGRMC2 RPLP0 ANXA1 SCAMP3 ATP5PO PDIA6 PPP2R1A DBN1 GBE1 EEF1D PFKL RPL36A H1-3 TCP1 SLC1A5 FBLN2 IGFBP3 MCCC1 TMEM119 HNRNPU EMD H2AZ2 TIAL1 PGK1 RPS2 MORC2 H2BC18 TUSC1 ALDOC TLN1 RPL10A AHNAK CCT6A ALDH9A1 NME1 HADHB H1-5 PSMC6 PYGB ANXA4 IGF2BP2 RPL13 CCDC137 CTNNA1 BASP1 MVP PTK7 TUBA1A SEC22B TFRC PPP1CA ASPH SWAP70 CNP HNRNPR RPS19BP1 SLC16A3 PRDX3 PDCD6IP CAV1 RPL14 CTSB CAPN2 MYO1C VIM DERA PGLS ACTA1 ARF6 DDR2 TAGLN PSMA6 TSLIG3B RPL12 ZCCHC17 ENO3 ATP5MF-PTCD1 RAB10 ARHGDIA FN1 NUMA1 RPSA PRKDC CAPRIN1 PPP1R18 ESD GFPT1 PC HK1 LMO7 PGM1 GSTP1 FLOT2 MIB1 AHCY FTSJ3 DDX1 UBR5 S100A13 PDIA4 CLIC4 RPL26L1 CDC42 HDLBP CIRBP DARS1 CKAP5 YIPF5 SRP72 PSMA5 ANXA11 COPB2 SLC25A3 SUN2 TOP2B CRABP2 GNB1 FHL1 PSMC2 RPL34 KPNB1 RPS3 PHGDH CALR S100A10 RPN1 USP9X RPS15 PRDX1 UBA1 EIF3A MYO1B KANK2 TFG CHTOP UTRN ACLY CCT3 MXRA8 RPS25 PDGFRB ACTN1 LGALS3 TUBA1B CPT1A FAM32A PSAT1 AFAP1 WARS1 HSPE1 RPL9 ANXA7 SNRPD2 FAM120A EIF6 LASP1 RPL4 FUS RPL7 PDLIM7 CD151 GAPDHS YWHAE TKT GNAI3 PRRC2B P4HA1 RAP1B SRPRB ARPC5 PSMA3 GSTO1 ACTB EHD2 PFN1 RPL36 GAPDH PRSS3 HSPA2 HADHA CORO1C RPL38 PSMD11 EIF2S1 RAD23B CD248 PSMD2 MDH2 ANXA2 PRPS1 G6PD CXCL12 PKM CAD H1-2 HSPA5 PSMC1 TUBA4B ISG20L2 CDH11 SPATS2L LMNA AP2A2 RABEP1 NOP16 RPS7 FLNB TCHH TBCB PDCD11 TPM3 RAN RALYL YWHAZ TRIM25 FAU CRIPT DYNLL2 DST MPRIP CTTN RPS29 VDAC3 BANF1 SLC25A5 RPL5 SLC25A11 CYB5R1 NPM1 COX6C RPS4X TP53BP1 CAPZA1 AARS1 CALU CARS1 RPLP1 CCDC50 IQGAP1 HTRA1 HSP90AB1 RAB1A ASS1 FHL2 TOLLIP CSRP1 LDHB HP1BP3 P4HB RNASE4 RABGEF1 LRRC47 PPP3CB GDI2 GAR1 CYB5R3 EYA3 ABCE1 TRAM1 SQSTM1 ANXA6 SF1 NDUFB4 YWHAQ ERLIN2 SFPQ H1-10 HSP90AA1 TGFB1I1 H3-7 HSPB1 CAPZB H1-0 SND1 CHCHD1 GJA1 PDLIM5 TGM2 ERLIN1 PSMC4 DDX5 SERBP1 PHOX2B SRM CCT7 LSM14B ARCN1 LPP DBNL SUMO1 STIP1 MSN ACAT1 DCTN1 LRP10 YWHAG RBM3 TENM2 DPYSL2 CCDC124 U2AF2 ADM LMNB2 RPS27L RPS15A MRPS11 TPM4 COPG1 MAP7D3 LARS1 ENO1 HNRNPA0 MYH9 RPLP2 PAFAH1B1 FASN CAPG PPIA NDUFS5 LRP1 SLC25A6 PRPF3 TNS1 SEC31A PCBP2 CLIC1 POLDIP3 TMEM43 PFKP CYP1B1 ARF4 MYO6 CLINT1 SNX2 ACTR3 COL2A1 EHD1 H2AC20 PALLD NDUFA7 ACTN2 HSD17B4 TAGLN2 TUBB4B PDIA3 MYH10 TSLIG3A RCN1 BHMT CCT2 PEBP1 RAC1 TUBB CSRP2 PSMA7 PSMD3 LRRC59 ELN DHX9 VAT1 HNRNPH1 SERPINH1 C1QBP ITCH ATXN2L SURF4 FARP1 IFI16 CAMK2D ACTR1A AHCYL1 FGF2 SNX18 SPTBN5 HNRNPC EEF2 TMEM109 RRP1B DDX21 HSPG2 RECQL NUFIP2 EPRS1 COPA RPL37A VCP LDHA IMMT TUBAL3 STOM EIF2S3 RPS11 AP2M1 RBMXL1 ARPC1B UCHL1 RPL36AL VCL MAP1B NARS1 SBDS LSM14A MRPL34 PAK4 STAT1 SRP14 HNRNPA2B1 EEF1G RANBP2 WDR1 SLTM ATP1A1 PPIB MRPL14 TIMP3 RPS6 ILF3 PHF5A RNF25 COL3A1 ARPC4 SHMT2 BUD31 RBM39 GTPBP4 TUBB2A VDAC2 RRP12 SDC4 RPL3 RPS28 ATP2B4 NNMT ITM2B MYO1D HBB CORO1B PRRC2A RPL10 ATP5F1C YWHAB SLC25A1 YWHAH LGALS1 BLVRA RPL8 CCDC80 COL12A1 HSPA9 AURKAIP1 RPS23 CAND1 AP2B1 GNAI2 RAB7A RPS20 ACTR2 CTNND1 AKR1C3 CPNE1 RPL22 PGM3 STAM2 CNOT12 ATP5F1B MOGS TMED10 HGS RPS13 SEC61A1 RRAS2 CAV2 CFL2 MORF4L2 TUBB6 RBMX RPL11 TUFM MRPL22 RPL24 FYTTD1 GFAP FARSB TRIM28 AP2A1 SLC9A6 HNRNPA3 MRPL33 SEC23A EIF5 TP53RK FBL EIF3CL RPF2 UGDH TUBB3 API5 SEMA5A SRP68 MIF CCT4 HSP90B1 SRPX TXN TBL2 MRPS12 CRIP2 ACTN4 HLA-A GLS NOL7 MTHFD1 C1orf35 KRT1 PPP1CB MBNL1 MACROH2A1 GNAS ATP5F1A TCIRG1 CKAP4 SDCBP MAGED2 ERH ATP2A2 DES MYLK PRKAR1A HSPD1 NIBAN2 ACP1 ILF2 TOM1 RPL7A MGST3 RPL13A RPL35 DPYSL3 PDGFRA RPS9 RAB2A PLEC EIF4G1 CFL1 RPL28 BAG2 XRN2 RRAS RARS1 FSCN1 EWSR1 ACAA2 GANAB RPS8 HNRNPF IPO7 RPL21 ARL8B HUWE1 KRT2 RSU1 CCDC59 DDX17 NANS ALYREF CAP1 PTBP1 RPS3A S100A6 PRKCSH FLNA PDIA5 DYNC1H1 ZC2HC1A ANXA5 MXRA5 TSPO GNA12 RNH1 RAB11A COTL1 RTN4 TGFBI NAGK CCT5 MYOF CPNE8 EIF2S2 COL6A2 ALDOA PCCA SAFB2 SET PCBP1 CANX MAP4 SPTAN1 DDX3X GNL3 TARS1 RPS10 SAR1A CYFIP1 RPN2 EMILIN1 PAFAH1B2 MRPL3 RRP36 NRP1 CLTC PCDHGB6 EIF4A1 MYH14 COL1A1 HMGA1 RPS18 RPS27 TMSB10 SNRPD3 PRDX2 RCN3 EIF3D MARCKS C8orf33 DDOST PSMC5 TPI1 TNC ITGB1 RUVBL1 RPL23 CCT8 ITGAV MRPL32 YBX1 LRRFIP2 PRDX6 ANPEP KIF5B RPS19 XRCC6 HMGA2 FLII HNRNPK SAFB MT-CO2 RPS16 HSPA8 COL6A3 NAA15 SPTBN1 EPS15 UBR4 LMCD1 DECR1 RPL19 SON ARPC2 RER1 TTYH3 RPL27 RPS14 ITGA5 ZNF593

Column: 415_2021_10887_MOESM1_ESM.xlsx-Increased_in_Brain_from_Carrier-Gene_Symbol
Caption: Supplementary file1 (XLSX 374 KB)
Genes (71): PDXK DOLK FSCN1 CHMP1A NAA15 RNF20 PDLIM7 GPD1L SF3B5 PSMD4 BASP1 CRYM PSMC2 FRZB YARS1 AEBP1 MPZ SLC2A5 VAMP3 EPN1 PSMD3 GLIPR2 H2BC21 CCT3 TOP2B H1-5 ARHGAP1 PRUNE2 KCNIP2 MATR3 DARS2 SLC13A4 CRIP1 CNDP2 CLCN2 SGCD SNX14 F13A1 NPLOC4 TIPE3 CAP1 CASP14 LMOD1 STRA6 HPCA ACTG2 SRSF9 TCP1 CCT7 GNG4 ABAT SUN1 CYBA RNFT2 SLC47A1 AP1G1 H2BC18 PLXNC1 PACSIN1 SLC4A1 ACTN1 TENM3 TAGLN CLCN6 XK HDGF LACRT CCT4 ASS1 ATP5F1B NEGR1

Column: 415_2021_10887_MOESM1_ESM.xlsx-Decreased_in_Brain_from_Carrier-Gene_Symbol
Caption: Supplementary file1 (XLSX 374 KB)
Genes (85): KPRP SAMHD1 TGM3 CCSAP ZRANB2 PPM1K DGKI POF1B TRIM46 S100A7 DCLK1 SHISA4 SERPINB12 SUB1 SAP30BP MAP6D1 GUF1 GNG12 HSPA12B S100A9 RPS4Y2 C1orf167 ARG1 C12orf43 JUP CCDC85A ANO3 DHX29 GSTP1 USP31 G3BP2 TBC1D10A KHDRBS1 KPLCE APC KRT1 CPLX1 GTF2F2 DSP MAP4K4 BRCC3 NSRP1 NOLC1 G3BP1 BLMH PFKP MAP2 ZC3HAV1 DHX38 HIP1R TUBGCP3 SERPINB3 TIAM1 ALKBH5 SBSN RSRC2 BRSK2 GTF2F1 SLC39A7 RPS4Y1 TMCC1 DCLK2 HIRIP3 CALR RAB21 PNISR KRT6B FABP5 DGKZ FANCG SYMPK TRIM3 KRT9 EPHX4 ZG16B CALML3 PSCA KLC4 CDSN DSG1 ARHGEF2 TNIK EIF2B4 ZC2HC1A FADS3

Column: 415_2021_10887_MOESM1_ESM.xlsx-Not_making_the_cutoff-Gene_Symbol
Caption: Supplementary file1 (XLSX 374 KB)
Genes (1948): SLC25A1 RYR2 TGM2 RAP1B IGF2R DNAJC7 SEC61B DECR1 PPP1CB SAMM50 RHOT1 HP1BP3 SORBS2 RPL22 EPB41L1 SRI SLC1A4 PDIA3 DEK DPYSL2 EIF4A2 ATP1A2 GSTM3 CYC1 IDH3G APRT DKC1 NUMBL RPS6 SRPK2 TSLIG3B TMEM167B RPS10 RPSA ATP2B1 RASGRF2 UBAP2L NDUFAF6 EHD2 BCKDK TOMM40L CST3 SRSF4 YME1L1 GDAP1L1 PPM1B LPGAT1 MYL6 SCAF4 COXFA4 QNG1 PPP3CB RPL27A HNRNPC LONP1 CLASP2 ZW10 GNAZ AP1B1 CRMP1 PIP5KL1 NSF ACO2 PCLO RPL13 ECPAS RPS7 RPL7 GSTK1 ACOT8 PDK1 IPO7 TAPT1 SLC13A5 TMEM160 FADS2 NDUFA10 SLC30A7 ANLN KPNA1 PNPLA6 SURF4 SRP72 IGLL5 SBF1 COPA RPS27L PPFIA1 AGAP1 DYNLL1 USP9X METTL3 ABI1 RPS12 VSNL1 GLG1 OLFML1 ERGIC1 ARRB2 FBL CAMK2G RAB5A MOG ELOVL1 MIMS2 PURA PTN ATP5MJ SLC25A12 RBM25 NUMB QPCTL CLIP2 UBE3C USP30 PRKAR2B TTBK1 EEF1D RPS27A RPL36AL SDHD SLC35F3 NDUFA3 ACIN1 NACAD BUB3 CDC37 NF1 NDUFB1 ARL6IP4 CISD1 PNN NRAS CHCHD3 FRY ALDH3A2 RPS5 ENY2 PTK2B MYADM HHATL CIT NCOR2 SAR1A C2orf72 NUAK1 DIPK1B BRD4 OSBPL8 CADPS PRRT2 LUZP1 PRPF38A PTK2 SLC25A14 EIF3F RFTN2 OXR1 SNRPA1 IDH3A TMEM167A RPL9 TBC1D24 MTCH1 RBM12 XPO1 NARS1 ATL1 OCRL ATP5PD RPTOR ATP1B2 KCTD16 TRIP12 HSD17B11 KLC2 ASPRV1 GABRB2 CYRIB RPL11 GAR1 RCC2 ARF3 PPP1CA SUCLA2 CSNK1D MAP7D1 SNAP25 PEX16 RAB1A ATAD3A UGT8 SNRPC BCAP31 RPS27 CPT1C AIMP2 CYCS SLC25A44 USP8 ARHGAP21 FLNA MBOAT7 BANF1 MTDH KIF5B TBC1D1 KCTD8 RAB5C GPR37L1 RAB2B MVP SLC9A6 SEC63 GNB5 SLC25A26 LRRC59 DIAPH2 HMGB2 TST SMOC1 STAU2 PXMP2 DNAJC30 MAPK9 RMND1 PRXL2A VDAC1 AP2A2 PRPF40B YWHAH STIM1 TLCD4 MAPT CLTC FMN2 ZDHHC5 TMEM33 HARS1 SYT1 MT-ATP6 TOMM22 NDUFA2 CLPB VKORC1L1 RAP2A SRRM2 HNRNPK ZFYVE21 PPM1A TUBB2B DHCR7 PKP4 NUDT21 MRPS34 RABGAP1 ZDHHC14 PCDH7 PKM EEF2 GNG7 NDUFA7 DDRGK1 LMAN1 PPP2R5C PPP3CA CAMLG SYNGR3 TOMM20 SLC9A1 MRPL55 TMEM41B PTDSS2 NECAP1 GLMN MTCH2 FUS PGAP1 NCAM1 PLEKHB1 ACAD9 DNAJA1 ACTB PON2 CSRP1 ACOT7 ITSN1 CAND1 SNAP91 RAB3C PPEF1 EPB41L3 LARS1 SLC33A2 KHSRP LTV1 RPS2 AFG3L2 GAPDH PRDX1 SART1 SYN1 UBR4 MNDA SUN2 FARSB PFN2 NIPA1 LANCL2 NAP1L1 KTN1 SNRNP70 MDH1 UFL1 MUL1 CEND1 DMXL2 ATP5PO EXOC4 PRKCA TM9SF4 SLC25A11 CHRNE TUBB2A SEC22A ADCK5 CKB PPP2CB GIT1 SH3GLB2 USP46 PHKB TFAM ARHGEF7 RELCH EXOC3 PARP1 SREK1 ZNF628 NUFIP2 PREB NDUFS3 CBX5 ACTR1A ADCY2 PGRMC1 SF3B2 ADCK1 RPS13 MAP1A SNCB UQCRH ATP6V0A1 FAM120C MACROD1 DTNA NTPCR MAPK3 EHD3 CDC42 KCNK10 DCTN1 SNRPA TUBB6 STUB1 GRM2 DLGAP3 IQSEC1 REEP2 ANK2 RPS4X SSR3 NLRX1 ACYP2 CACNB3 IFI16 GRIN2B CPSF1 ATP1B1 LASP1 ADD3 IQGAP1 VPS35L JAKMIP3 YTHDC1 CANX NDUFAF4 NDUFV1 MAPRE2 SLC15A2 SMARCC2 PPP2R2A COX15 AKAP5 L2HGDH ABLIM1 DENND5B EIF3M SCO1 RPS24 ASPH RGS7BP P2RY12 HLA-B VPS29 ARL2 HSPA8 KCND3 IDH3B GNAI2 HSPD1 ZNF532 PPIG FASTKD4 RCN2 AGK TUBA1C MICOS13 DNM1L AHNAK NDUFA8 GABARAPL2 CNBP PBXIP1 RGS12 PCBP1 MOBP ALYREF POU3F3 CAMSAP1 GPX4 SLC35E3 SENP2 TMT1A TOP3B NDUFB4 TAOK1 CPNE6 CACNB2 CRACDL UQCRQ SCAMP3 TIMM17B LYAR EXOC7 KRT2 PPP2R5D RPS8 EFR3B MBLAC2 NFIB PI4K2A SAMD14 TRAM1L1 EIF3K HSPB1 LSM14A SKP1 TIMM21 SLC18B1 TLCD1 FN1 SLC4A10 WIPF3 MAPRE1 GNAI3 SUMO4 FHL1 TSPO EZR C6orf136 SYNE2 NUDCD2 PARS2 DNAJA2 WDR1 PACS1 ATP6V1G2 TARDBP BSCL2 TMEM214 TENM2 FKBP11 RAB37 SLC25A51 TMEM70 DTD1 PLCH2 OPALIN S1PR5 SUCLG1 EPRS1 COX18 FUBP1 PRSS3 YLPM1 GFPT1 DAB2IP ACLY NOP58 LRRC14 UBE4B CCDC127 ARHGAP26 SNRPB WBP11 MRPL16 PLD2 PIN1 GNB4 ESYT2 ADCY1 ACAA2 MAOB TIMM44 LIG3 DYNC1H1 STRBP COX4I1 TM7SF2 MTFMT SPG7 STEAP2 CCT8 TJP2 COX7A2 ALDH4A1 CRIP2 MYBBP1A CTSB DLAT SF1 KRAS INPP4A RTN4 CHID1 NCLN ACBD5 PRAF2 SLC1A3 ATP6V0D1 RO60 C2CD4C CCNY ABCB7 LRRTM3 PRPS1 DERL1 GABRB3 PSIP1 RAB17 SNRNP200 TMEM11 ACADM SLC7A5 PABPN1 STT3A PRKDC TMPO VPS26C DYNLT3 PPP3R1 ELAC2 NPEPPS RPS15A HADHB SKAP2 RPS20 SLC25A19 SLC8A2 CCDC47 MGST3 PRIM1 MSMO1 KIAA0513 RPS15 RGS7 SFRP1 PRODH TRMT10C TIMM50 UBTF NAA35 RDH14 EEF1B2 RER1 LPCAT3 RPS29 SRSF6 KIDINS220 DNAJC11 TTC39B SRSF5 PAK4 LBR MTOR PRKAA1 SLC4A3 HEPACAM GRIN2A VPS45 MAGT1 DNAJA3 ATP5PF HABP4 TNPO2 FOCAD TRIM9 CISD2 RPL23 PRPSAP2 DIRAS1 PRKCG CERS2 GANAB EPB42 AP3M1 GABRA3 BDH1 PDE1B KCNB1 PRPF8 ATE1 TMPPE EIF4G3 RFT1 ALG12 BIN1 PLD3 LETMD1 SAMD12 YWHAQ RPS16 IQSEC2 FECH RAB8A SNRPB2 GDAP1 NBEA RTN3 NDEL1 COPG1 RPL37A GNAI1 TUBB4B SLC2A13 FARSA MON2 EIF5 UPF2 USP9Y SLIRP CAMKV JPH1 ACAT2 UBE4A EHD1 EXOC5 PXK STT3B GTPBP1 TSLIG2 UBQLN2 WAS TBCD ZDHHC17 DPYSL4 COQ10B DIP2C RAB3A SERBP1 TEX2 CLINT1 KCNH1 ADAM22 PUM1 ITPKA WDR48 HBB EIF3B U2SURP CD9 PNPLA8 LTC4S WASF3 EIF3D RBM12B ENO1 PAPPA MARCKSL1 TTC7B PIP5K1C RAB11A SLC25A18 PIK3C2A GNG2 DDX18 ARF5 SF3B4 ACSL6 KIF21A GHDC DPP6 BRK1 FRRS1L CTNND2 SNRPD3 SV2A STMN3 RPL29 EIF3H DNM1 YWHAE GNA12 CNTN1 PPP2R5E PSD3 H1-0 GDA MARK1 PCSK1N FAM120B EXOC8 SLC12A5 RBM26 SLC39A6 TBC1D5 TUBA4A RHOC DPY19L1 AMPH CALU SLC25A23 RUSF1 EIF4G2 BCAS3 SHISA7 DHRS7B SRP14 SNRPD1 RAC1 SNX4 MCU PRKCE IMMT SNX2 PYGB HCN1 YIPF6 PHB2 CUL2 CCDC177 COX20 TMEM38A PLA2G4C CEPT1 NDUFS7 PIP4K2C SV2B CAP2 SSRP1 PRRC2C SNRPE ACADSB INPP5K BCAP29 MECP2 WDR47 PRKACB DHRS13 G6PC3 NEFM SSR4 ATXN2L BNIP3L RPL6 XPO7 DARS1 GFAP CDIPT MAP9 ADRA2A SRSF7 GLS2 KCNT1 MGST1 SF3B3 HPCAL4 GNAO1 STX1B PPP2R1A NDUFB5 TPCN1 DNAJB2 SLC2A1 ATP5MF-PTCD1 SLC7A11 ABHD16A CDS1 LEMD2 EEF1A1 CAB39L CHP1 ATP5PB C1QBP ARF6 PIEZO1 RAB14 ABI2 MT-ND4 DOCK2 SYNCRIP TKT AHCYL1 ZMPSTE24 ATP2B2 PLP1 NAGK TUBB3 GET1 HACL2 MYL9 MPC2 BCL3 ATP4A DCAF7 MADD SLC6A17 EIF3E TUBB KIF2A SCYL1 HSPA2 SRPK1 ARF4 ATP5F1A ABCF1 CNP GABRA2 PIGT DDX6 RPL7A SFXN1 PHF5A MLEC ATP6V1H LCLAT1 CS ATP1A3 ASPHD1 CD81 PPIB HNRNPL TUFM RPL23A ETFA SLC16A1 RAP2B EXD2 CNRIP1 SYP MOGS SCCPDH ELOVL7 ABR SYT7 EIF3I SNX9 ATP2B3 PAQR9 ATAD3B OAT TRIM2 NDUFAF3 MAP3K10 PSMB6 MOB3A ATP5MF GAD1 PHB1 CAPZB NCOA3 CYFIP1 STXBP3 TMEM223 STXBP1 FN3KRP RAB18 UQCR10 DPM3 CYBC1 ARFGAP1 DAZAP1 ZRANB3 RASAL1 NCDN TRIM25 CRYAB LEPROT MAP2K2 ZDHHC6 SMARCA2 EIF3J SLC25A17 PLEC GRIN1 HSD17B12 FUNDC2 DLST GIMAP1 JAGN1 COX5B IFRD1 PDK2 HTRA1 NCOA2 MAP1S EIF3G RHBDD2 RBX1 ZDHHC9 NCAM2 WDR44 HMOX2 SNX25 PRDX6 MAOA DCXR TFB2M STATH COQ5 PYGM FXYD7 NUCLEOLIN FARP1 ADORA1 EIF5A ATP5MK OPA3 ASPNAT THRAP3 IARS2 MPDU1 NUP205 VPS51 ARPC3 RPH3A ATG2B SERINC1 CTNNA2 SLC30A3 CAPN5 TMX3 SRP68 S1PR1 TOP1 ARHGEF6 SCAMP1 RPL18 ADD2 VIM CCT6A SPTBN1 NUCKS1 PORCN HUWE1 ZDHHC21 PITHD1 TRAM1 IGSF8 ATP2B4 ZNF207 PI4KA CPT1A CDC5L RAB9B FXR1 OGDHL CACNA1E BCLAF1 PPM1H PRELP SH2D5 DHX9 CCT2 RPS3A VAC14 MAP6 SLC17A7 TTC39C ATP2A2 APOOL RAN CACNB1 TJP1 SLC25A46 PHACTR3 HNRNPA2B1 U2AF2 HNRNPR WBP2 ACTR1B BCAS1 MGST2 OMA1 AP2A1 ARGLU1 MAL2 DAD1 MCTP1 ANK3 TMEM163 TUBGCP2 PRKG2 TMEM198 TESC MAP1B SCD5 DYRK1A AIFM1 CAMK2D CSTB PRKRA XRCC5 NDUFS6 INA MAP2K1 SGPL1 CSE1L NDUFA6 CIRBP ADAM23 DIP2B UPF3B ALDH6A1 APEX1 HSPA1L SLC16A7 PPP2R5A EPHA4 ACAD8 GJA1 ABCD2 CASKIN1 PTGES3 SF3A2 BRD3 BEND7 FXYD1 PCYT1A SLC25A53 SNX18 EWSR1 EPS8 OAS3 AP2B1 CAMKK2 ABCB8 ABHD12 ABCD3 NDUFA5 GRM3 AP3B2 MLC1 RHOA KCNK4 PEF1 SARM1 ACSL1 DGAT1 CABP1 CTTN LIMCH1 ICAM5 DIRAS2 PTDSS1 MRPS12 CACNB4 NDUFS4 UBE2O EIF3L COA3 PIP4K2B REEP1 PDAP1 LIMS1 CKAP4 SRSF1 LGI1 CORO1A RPN2 ENO3 SLC27A4 PPFIA3 TSLIG3A TRHDE AP3B1 GNAS EIF2S2 SYN3 ACSL3 PDP1 HSPA5 RALBP1 BTF3 PCDH1 RIC8A SDHA NDUFS8 MTMR1 HSDL2 HNRNPH1 LRPPRC PRPF40A ADAP1 CLU VPS35 CDK11B YY1 FMR1 AIFM3 ATP6V1A MLST8 PLCL2 SLTM HINT3 SPTBN4 ST18 SLC25A27 TUBA1A NCOA5 FN3K RAB12 RAB1B GRB2 SEC61A2 PLXNA1 SULT4A1 AK1 PRNP CAMK1D FAM120A CBL KPNA4 RPL14 MED1 FRG1 DHCR24 AGPAT4 SUPT16H BRI3BP HNRNPH3 PEX2 SLC1A2 RPL18A RPS23 C15orf61 NDUFV2 MRPL46 TUBAL3 LETM1 EIF2S3 GRM5 SMARCA4 SRRM1 HTATSF1 MARCKS GHITM TUBB4A RABL3 IARS1 ARMCX3 GABRA5 DNM3 GNB2 SLC25A22 AP2S1 CPSF3 S100B SLC4A4 TRIQK CTBP1 RHOG PDS5A SLC3A2 RRAS2 TRMT1 LARP1 MAP4 TXN WDR37 RPS18 LRRC47 RRBP1 ARL8A ERMP1 GABRA1 ARPC4 PDE2A PRPSAP1 NDUFB6 PRPF38B SLC25A24 WFS1 SLC25A5 CAPN2 ITM2C PALM DDX5 DNPEP YWHAG NME1 RAB2A CAMK2A PRDX2 RABL6 SNX1 IPO5 CBLB DYNC1LI1 HSD17B4 HNRNPU DDX39A RPL10A RPL15 ACSL4 EEF1G NDUFAB1 RTF1 LGI4 CKAP5 RIMBP2 STX1A FAAH DOCK1 DIDO1 PRP4K VGF MT-ND2 CLIP3 CMAS SDHB DBN1 GPRC5B DENR GRIA2 MT-CO2 FLOT1 MTSS2 NDRG2 AVEN KCNJ11 GSK3A PPP1R10 RBM42 NOP9 GPD2 RPS25 WDFY3 SF3B1 HSPA12A TUSC3 INF2 BAIAP2 RPLP1 SUMO2 KDELR1 PCMT1 PCARE MDK CPNE3 HADHA DSC1 AGPAT3 CACNA1C PABPC1 MISO1 SRSF11 MYO5A RAB35 RPL27 SLC35E1 BRD2 H1-10 NR1I3 GNAQ HYCC2 PHYHIPL RDH11 GAP43 PRORP PQBP1 FYN EIF3C PFKM PTPMT1 CCT5 LGALS1 AP3D1 TK2 UQCR11 CHRM3 SRPRB CDK5R2 COL1A2 RIMS1 HAX1 HK1 GJB6 RPS11 LIN7C ANXA1 PEX12 SYNGAP1 LPCAT2 SSR1 AARS1 LAMA2 H2AC20 NIPBL CAPZA1 FBXO41 PDS5B DDX1 SPTBN2 AP3S1 PHF3 DLG4 LMBRD2 SF3A1 RAB33A CUL4B SMU1 EGLN1 ACP1 NDUFB10 EPB41L4B EPS15L1 EIF2S1 OGDH TMEM41A BYSL TMEM208 YIPF5 CPNE8 SLC25A42 PAM16 OPHN1 SRCIN1 PIK3R1 NCK2 MAPK1 CACNA1A API5 DMAC2L SVIP MCAT SLC25A6 DNAJB14 NEMF SLC25A3 WDR7 DMD EIF3A RAB8B UBQLN1 AVL9 CDC42BPB XPR1 TBC1D10B APOL2 ATP1A1 DHX15 SLC25A25 PICK1 ATXN2 PRRC2A LRRC8A RRAS SLC25A15 ATG4B SYNJ1 SYT2 CLCN3 RPS14 PDCD4 MTX1 RTN1 SEC61A1 ETFB KCNAB2 DLD PRPS2 GAS7 CCAR1 S100A16 GSK3B ATXN10 RCN1 AP1M1 RIMS3 CPSF6 RALGAPA1 LYRM9 EIF4E SAFB CNST DIP2A FIBP NPTX1 MINK1 METAP2 RPL4 NDUFA9 UQCRFS1 LYPLAL1 DGKE SYNPO PKP1 FIS1 PDHX HNRNPM SMARCA5 PRKCB SLC9A2 CTDNEP1 EFTUD2 NIPSNAP1 FAM117B CHTF8 DNM2 CACNG3 KARS1 IDH2 COMTD1 UBL4A EBP TMEM126B CYP4X1 NDUFS5 VPS26B GNA11 SCD BTF3L4 YWHAZ REPS2 TUBA4B SCAI C2CD2L RPS3 EXOC6 PXMP4 DDX17 DNAJB6 NDUFA12 GNB1 NMNAT3 ESYT1 KATNB1 APOE PTGR3 DDX23 TAF15 MTX3 ARL6IP5 TMEM63B KCNQ2 TSG101 KPNA3 SH3GL2 S100A8 OLA1 MAP2K4 SLC39A10 TNPO1 TRA2A GABBR1 FGF12 MAPRE3 MICU1 VDAC2 SCAMP5 RAB5B NEFL ROMO1 SRGAP3 TMEM177 SRP54 NDUFS1 IK BTBD8 SLC25A4 AGAP3 CTNND1 NDUFA13 PPIL4 HTT ARVCF HNRNPA3 CAMK1 MYO18A GOLT1B EIF4A3 TMEM135 SRSF2 LANCL1 PRPF31 GPM6B SUPV3L1 BUD31 MBOAT2 TMEM245 GOSR1 TPPP VAPA TRA2B ANO8 AHSA1 ATP5F1C ATAD1 ATP9A LUC7L2 SCN2A B3GAT3 SUMO3 CACNA1B FMNL2 LGI3 CPSF7 CAPZA2 NAPG IRX6 GPR158 VAPB EI24 DNAJC6 MEST PDK3 EARS2 SLC35B1 HS2ST1 RPL8 TMX4 TMCO1 PIP4K2A LMF2 ARL8B SLC30A9 DDX3X ABLIM3 SUGT1 SCAMP4 MBP TTN SOS1 TMEM186 MT-CYB TCEAL5 CHTOP LDB1 GNG3 YIF1B CYRIA DPY19L3 MACF1 NAT10 CTNNB1 LSG1 WDR33 XPOT DDAH1 RPL17 CHERP LENG1 SMPD4 DRG1 LUC7L3 SCO2 OTUB1 TINF2 WIPF1 NCKIPSD LRRTM4 KHDRBS3 CLVS1 RBM17 VDAC3 SFXN4 PTGES2 RBM39 USP7 SSBP3 GNL1 CCDC6 CHRM1 TMEM120A GCDH SYT5 FBXO2 RHOB CLDN11 USP5 KCNIP4 PRMT5 ETHE1 MT-ND1 HBS1L PTPN9 CSNK2A1 UCHL1 CERS1 PDHB RTCA VAMP1 SPNS1 CCDC9 ANKS1B RNF40 AKAP12 ATP5ME STOML2 RAB11FIP5 PISD HSP90AB1 UBA1 DAGLB RPL31 EIF5B MT-ND6 SHANK3 DHX16 PRPF3 SNW1 CDK5 MAP7 TCOF1 RPL12 SLC24A2 EEF1A2 PGM2L1 COX5A JAKMIP1 MPV17L2 EFHD2 NOP56 TOMM34 ARPC1A SNTA1 SPRR2D VPS53 PPP2R2D GPM6A ZNF598 SLC35F1 PPP2R5B UQCRC2 CFL1 PCDH9 EPB41 PIGM RPS9 PSPC1 NDUFA11 COX7A2L HSPH1 SEC62 CHCHD6 RALGAPB NACA CORO2B STMN1 AP3M2 RAB9A LPCAT4 SACM1L KCTD12 RPL38 DGKA KCNMA1 SLC27A1 MARK2 ATP6V1E1 GABRG2 PUF60 GABBR2 USP16 HEG1 RHOT2 MTHFD1 RANBP6 HMGA1 VPS13C MACROH2A1 MICAL3 RAP1A SYN2 OTULINL KBTBD11 NHP2 XKR7 PRPF6 GLS NONO RBMX ACOT9 ILF2 NOP10 CORO2A RDH13 BRSK1 RPLP2 PPIA DLG3 PANK4 AP2M1 ACAT1 SLC32A1 KNG1 CSNK1G3 CLASP1 RPL13A MAP7D2 TRPV6 CAND2 RETN TMEM240 TACO1 SFXN3 EFR3A TECR DAGLA ATP5F1D SF3A3 SEC11A FXYD6 ATP5MG AGPAT1 SLC25A40 SGIP1 ATP13A2 NAPB NRGN TMEM127 ITPKC CTIF RAB3B SMOC2 PGS1 DHRS7 FAM162B DPM1 OXA1L CC2D1A TMEM50A ENDOD1 CLCN4 DENND4B ATP6V1B2 CAPN1 COX6C ANO10 MTCL3 ELMO1 PIK3CB CAMSAP3 YWHAB SLC5A6 COPB1 TMEM165 RPS19 CAMK2B EXOC6B USP24 ERC2 SLC23A2 PDF RNPS1 TMTC3 SNRPD2 ARFGEF2 DYNLL2 OCIAD2 RAB15 MTPAP FLOT2 OCIAD1 RIMS2 PHGDH DDX46 DDX21 ACADVL KPNB1 CACNG8 HERC2 PLCB1 NCEH1 DNAJC19 PADI2 NCKAP1 THEM6 RAPGEF2 SNRPF GOLGA7B TOLLIP TPP1 MT-ATP8 HYOU1 CNTNAP1 MTA3 NCKAP5 EPB41L2 CAMSAP2 PCBP2 HPCAL1 SEC22B RASAL2 MRPL40 TMCC3 NAMPT KIF5C RPL24 SFPQ SYT11 PPP2R2C CUL4A CRELD1 SLC25A32 GAD2 HSPA9 CDS2 RPL35 SLC6A7 MT-ND3 SLC6A11 MRPL48 MRAS SDHC PEX10 SLC33A1 DSTN AGAP2 SLC41A3 CNN1 FRYL SNX6 TMEM126A TMEM109 HSDL1 HBD PPME1 AHCYL2 XRCC6 EIF4G1 HCN2 PFKL HNRNPD APOO SNRPG RBMXL1 EXOC1 CYB5R1 CSRP2 PGAM5 RNF170 REPS1 ZFR CAPRIN1 WIPF2 PDHA1 EXOC2 MICALL2 GABRB1 CLPTM1L PPT1 DCD WASF1 SRSF3 SRRT ILK PDPK1 NDUFB11 CHMP4B TMEM65 UQCRC1 RUFY3 SHANK1 OPA1 KCNJ10 CRIP3 HPRT1 GPRIN1 CYFIP2 SAMD9L SFXN5 SLC12A2 CSNK1G1 GBF1 TAMM41 TOMM7 PSMD11 SNX27 PRRT3 SAP18 ADD1 SLC25A13 SPTAN1 MAP1LC3A H2AZ2 PRPF4 PRDX5 FAM162A AGPS LUC7L UNC13A A2M PRKAG1 BZW2 CCDC124 PTRH2 ZC3H15 ILF3 RPN1 H1-2 SLC16A2 BSN HRG BZW1 RAB10 EIF4B NPTN VPS26A RTN4RL1 SGPP1 NDUFS2 RALA FUNDC1 RPL19 NCALD PEX5L AMPD3 DNAJA4 NFS1 AGPAT5 WWP1 DUSP3 SYNGR1 NEBL SLC25A33
